Paper: PMC12324630
Gene lists read by software from the paper's tables and supplementary files (Rummagene). Names were converted to human gene symbols, whatever the organism studied; row order is not kept.

Column: media-2.xlsx-overview-Overview_of_supplementary_tables
Genes (6): CD82 CRYBG1 DENND2B MMP11 SDCBP ST7

Column: media-2.xlsx-ST8-gene
Genes (1273): A4GALT ABCA1 ABCA7 ABCB9 ABCC3 ABCG8 ABHD4 ABI3 ABLIM3 ABO ABR ACAA2 ACADVL ACAN ACE ACIN1 ACMSD ACP2 ACSL6 ACTR3C ADAM10 ADAMTS16 ADAMTS4 ADAMTS5 ADAMTS7 ADAMTSL3 ADAP1 ADCY9 ADD1 ADGRB1 ADGRB3 ADGRE1 ADGRF4 ADGRL2 ADGRL3 ADH7 ADK ADRA2A ADRB2 AFF3 AGPAT4 AGTPBP1 AHR AHSG AK3 AKAP7 AKR1B1 AKR1C3 AKT1 AKT3 ALCAM ALDH1A2 ALDH2 ALG10B ALMS1 ALPK2 ANAPC10 ANAPC5 ANK3 ANKRD12 ANKRD27 ANKRD28 ANKRD50 ANXA9 AOC3 AP2A2 AP4M1 APBA3 APBB1 APCDD1 APH1B APOA2 APOBEC3A APOC1 APOC2 APOE APP AQP9 ARAP2 ARAP3 ARC ARFGAP3 ARHGAP10 ARHGAP24 ARHGAP26 ARHGAP27 ARHGAP31 ARHGAP35 ARHGAP44 ARHGAP45 ARHGEF3 ARHGEF37 ARL14EP ARL17A ARL4A ARL6IP1 ARMC3 ARPC1B ARPIN ARRDC3 ARRDC4 ARRDC5 ARV1 ASB14 ASCC3 ASCL5 ASL ASNS ATF6 ATG2A ATP1A2 ATP1B3 ATP2C2 ATP5MC3 ATP6V0A2 ATPSCKMT ATXN7L1 AXL B3GAT1 B3GLCT BABAM2 BACE1 BARX2 BBX BCAM BCL11A BCL2 BCL3 BECN1 BEST4 BHLHE41 BICD2 BIN1 BLNK BLTP1 BLTP3A BMERB1 BMP2 BMP8A BRDT BRI3BP BRINP3 BST1 C11orf96 C1QTNF4 C1QTNF5 C1QTNF9B C1orf115 C1orf21 C2CD2 C9orf153 CA10 CALCRL CALM1 CALM3 CALML4 CAMK1D CANX CAPN12 CARF CARM1 CARMIL1 CASP9 CASS4 CASZ1 CAV2 CBLC CBX3 CCDC126 CCDC127 CCDC182 CCDC33 CCDC6 CCDC61 CCDC66 CCDC83 CCDC92 CCL25 CCNT2 CCR4 CCS CCZ1 CD151 CD177 CD2AP CD302 CD33 CD38 CD40 CD55 CD6 CD8A CDC16 CDCA7 CDH12 CDH2 CDK18 CDK20 CDK2AP1 CDKL3 CDKN2B CDKN2C CEACAM16 CEACAM18 CEACAM19 CEACAM20 CEACAM21 CEBPZOS CEL CELF2 CEMIP CENPC CENPQ CEP120 CEP164 CEP83 CES1 CFAP100 CGA CGNL1 CHCHD2 CHML CHMP1A CHRM3 CHRNE CHST13 CHST15 CHSY3 CHURC1 CIAO2A CIMAP2 CISD1 CITED2 CKB CKM CLASRP CLCN1 CLEC16A CLEC18A CLEC18C CLEC20A CLHC1 CLNK CLPTM1 CLU CNGA1 CNN2 CNOT12 CNPY4 CNR1 CNTN5 CNTNAP2 COL18A1 COL19A1 COL25A1 COL4A2 COL5A1 COLGALT1 COX8A CPED1 CPQ CPS1 CPVL CPXM1 CR1 CR1L CREB3L3 CREB5 CRHR1 CRISPLD2 CRY2 CSNK1A1 CSNK1G1 CSNK1G2 CSTF2T CSTPP1 CTSZ CXCR5 CYB561 CYP26A1 CYP2B6 CYP3A5 CYP4A22 CYP4F12 CYP4F3 CYP7B1 CYSTM1 CYTH3 CYYR1 DAAM1 DAGLB DBNDD1 DCAF16 DCLK2 DCTN5 DDX27 DDX59 DDX6 DEF8 DEXI DGAT1 DHCR24 DHRS7 DHRS7B DIABLO DIPK1A DLEU7 DLG2 DLGAP1 DLX2 DMGDH DMPK DNAH8 DNAH9 DNAJB6 DNAJC10 DNASE1L3 DNTT DOC2A DOCK1 DOCK10 DOCK9 DOK3 DPF3 DPP6 DPYD DPYSL2 DPYSL3 DRAM2 DSCAM DSE DSTN DTD1 DUSP4 DYNC1LI1 DYNLT5 E2F7 EARS2 ECE1 ECHDC3 EEF1AKMT3 EFCAB10 EFCAB13 EFCAB3 EFNA5 EFR3A EGF EGFR EIF2B2 EIF3I EIF4E2 EIF4E3 ELAPOR1 ELAPOR2 ELK4 ELL ELP3 EME1 EMILIN2 EML2 ENOPH1 ENPEP ENTREP2 EPB41L5 EPHA1 EPHA5 EPHB4 EPHX2 EPS15 EPSTI1 ERCC1 ERCC2 ERCC3 ERICH1 ERO1A ERP27 ERV3-1 ESPL1 ESR2 ESRRB ETFA ETS2 ETV1 ETV6 EVI2A EVI5 EXOC3L2 FAM117B FAM131C FAM13A FAM167A FAM177A1 FAM177B FAM209B FAM20C FAM221A FAM228A FAM78B FAM8A1 FANCA FBLN1 FBXW8 FCER1G FCGBP FCGR2A FCGR2B FDFT1 FGD2 FGD3 FGF14 FHIP1A FHIP2A FIG4 FKBP4 FKBP7 FKTN FN1 FNDC1 FNIP2 FOLH1 FOXA2 FOXK1 FOXL3 FOXP1 FPR3 FRMD5 FSD1 FSD2 FSIP2 FSTL4 FSTL5 FUCA1 FUT2 FZD2 G6PC3 GALNT4 GASK1A GATA3 GBX2 GCC2 GEMIN7 GET1 GHITM GIMAP1 GIPR GLCCI1 GLIS1 GLO1 GLS2 GNGT2 GNRH1 GOSR1 GPA33 GPAM GPATCH1 GPC2 GPC5 GPR25 GPR6 GPR63 GPRC5A GPX4 GRAMD1B GRID1 GRIN2A GRIN2B GRINA GRN GRXCR1 GSC GSDMB GSDME GSK3B GSTM2 GTF2A1 GYPC HAVCR1 HAVCR2 HCAR2 HCAR3 HEATR5A HES6 HFM1 HHIP HHIPL2 HIF3A HIKESHI HINT1 HMGA1 HNRNPA1L3 HP HPGD HS6ST1 HSD17B13 HSPG2 HTR1F HTRA1 HYDIN ICA1 ICA1L ICAM3 ID4 IDUA IFNE IFNGR1 IFRD1 IFT122 IGF2 IGF2R IGFL1 IGSF11 IGSF23 IKZF1 IL16 IL19 IL21R IL23A IL2RA IL34 ILRUN INAVA INHBB INO80E INPP1 INPP4B INPP5D INPP5J INPP5K INTS4 IRF2BP2 IRF3 IRX1 IRX3 ISL1 ISX ITGA2B ITGA9 ITGAM ITGAX ITIH5 ITPR2 JADE1 JAZF1 KANK1 KANK3 KANSL1 KANSL2 KBTBD4 KBTBD8 KCNA4 KCNC4 KCNJ4 KCNK3 KCNMB2 KCNN4 KCTD13 KDM4B KHDRBS2 KIAA0586 KIF3B KIFBP KL KLC1 KLC3 KLF6 KLHL2 KLHL42 KLHL5 KLHL8 KLHL9 KLRG2 KMT5A KNG1 KNOP1 KRT8 KTN1 L2HGDH LACTB2 LAMA2 LAMTOR4 LAPTM5 LARP1B LDLR LDLRAD3 LEMD3 LEPR LEPROT LEPROTL1 LGALS3 LGSN LIAS LILRA5 LILRB2 LIPC LIPG LIPN LMBR1 LMCD1 LONRF2 LPA LPAR5 LPXN LRATD2 LRBA LRIG3 LRP1B LRPAP1 LRRC59 LRRCC1 LRRTM1 LRTM1 LSAMP LTA4H LTBP4 LY75 LYPD2 LYPD5 LYZ LZTS1 MAD1L1 MADD MAF MAGI2 MAMSTR MAP1S MAP3K4 MAPK10 MAPK8IP1 MAPT MARCHF2 MARCHF7 MARK2 MARK3 MARK4 MAST4 MBD5 MBNL1 MBOAT1 MC4R MCHR2 MCM6 MDGA2 MED12L MED19 MED27 MERTK METTL6 MEX3B MFHAS1 MFSD2B MFSD6 MGAT4A MGAT4B MGAT5 MGST1 MIA3 MIER2 MINDY2 MIPEP MLLT3 MLST8 MME MN1 MND1 MORN1 MORN3 MOSPD3 MPDZ MPHOSPH9 MPO MRO MRPL33 MRPL34 MRPL43 MS4A4A MS4A6A MS4A6E MSH3 MSRA MSX2 MTAP MTCH2 MTHFD1L MTPN MTSS2 MTTP MUC16 MUC17 MVB12A MVB12B MVP MX1 MXD4 MYBPC3 MYCBPAP MYH14 MYO1E MYO5B MYOF MYT1L N4BP2 N4BP2L2 NAA40 NALF1 NANOS1 NAPG NARS2 NAT2 NBEAL1 NBPF3 NCK1 NCOR2 NDUFA12 NDUFA7 NDUFAF6 NDUFAF8 NDUFB4 NDUFS2 NDUFS4 NDUFS5 NDUFV2 NECTIN2 NEDD1 NF1 NFE2L3 NFIA NFXL1 NFYA NIPSNAP3A NKPD1 NLGN1 NLRC5 NME8 NMRAL1 NMU NOC2L NOG NOM1 NOVA2 NPAP1 NPAS1 NPAS3 NPEPPS NPHP3 NR3C2 NRIP1 NRP1 NRP2 NRXN1 NSMAF NSUN4 NT5DC1 NTM NUDCD3 NUP160 NUP85 NUP88 NXPH1 OGFOD3 OLIG3 OMG OOSP2 OPA3 OR4D2 OR4E1 OR51B5 OR5D3 OR5M3 OSER1 OSGEPL1 OSMR OTULINL P2RY12 P4HA3 PABPC4L PACSIN3 PALLD PANK3 PARD6G PARN PARP10 PARP8 PBX1 PCDH10 PCDH15 PCDH17 PCDH20 PCDH9 PCSK9 PDCD4 PDCD6IP PDCL3 PDE10A PDE4B PDGFD PDS5B PEBP4 PEDS1 PEPD PGM2L1 PGR PHB1 PHF14 PHF21A PHLDB3 PHLPP2 PHOSPHO1 PICALM PIEZO2 PIK3C2B PILRB PINX1 PIP4K2A PITPNA PITX2 PKDCC PLA2G4B PLA2G5 PLAAT3 PLAUR PLCB2 PLCG2 PLD2 PLD3 PLEC PLEKHA1 PLEKHH2 PLEKHM1 PLEKHM2 PLEKHO1 PLG PLK2 PNMA8C PNPLA7 PODXL POGLUT3 POLN POPDC2 POR POU3F2 PPA1 PPIE PPM1F PPM1N PPOX PPP1R37 PPP1R3B PPP1R9A PPP2R2C PPP3R1 PPP5C PPT1 PRDX6 PRICKLE1 PRIM1 PRKAR2B PRKCA PRKCB PRKD2 PRKD3 PRMT7 PROCA1 PRODH PROK2 PRR13 PRR5L PSG4 PTK2B PTPN2 PTPRA PTPRE PTPRJ PTPRU PVR QKI QPCTL QRFPR RAB11FIP4 RAB12 RAB17 RAB2B RAB3C RAB3IL1 RAB40C RAB6C RABEP1 RAD9A RALBP1 RALGDS RALGPS2 RANGAP1 RAP1GAP2 RAPGEF2 RARB RASA1 RASA2 RASA3 RASAL2 RASGEF1B RASGRP1 RASIP1 RASSF10 RBFOX1 RBM19 RBM25 RBM45 RBMS1 RBMS2 REEP2 RELB RELL2 RFX4 RGMB RGS12 RGS17 RGS3 RGS9 RHOH RHOU RHPN1 RICTOR RIMS3 RIN3 RMI2 RNASEH2B RNASEH2C RNF111 RNF114 RNF144B RNF215 RNF223 RNF4 RNPEP ROBO2 RPF2 RPL22L1 RPLP1 RPN1 RPS6KA4 RPS6KB2 RRBP1 RSAD1 RSRC1 RSRC2 RTN2 RTN4 RUNX1 RUNX2 RXRA RYR2 SAA1 SAC3D1 SAXO2 SCARB1 SCG5 SCGB3A1 SCLY SCP2 SCRG1 SDCCAG8 SDK2 SEC16B SEC24D SEM1 SEMA4D SEMA6A SEMA6D SEPTIN4 SERPINB13 SERPINF2 SETBP1 SFRP2 SFXN4 SGCG SH2B2 SHARPIN SHC3 SHH SHISA9 SIAH3 SIGLEC12 SIGLEC14 SIGLEC16 SIGLEC6 SIGLEC9 SIPA1L2 SIRPB1 SIRPG SIX5 SLC12A5 SLC12A7 SLC19A3 SLC1A3 SLC20A2 SLC22A1 SLC22A3 SLC23A2 SLC24A4 SLC25A21 SLC29A4 SLC35B1 SLC35F1 SLC35F4 SLC37A1 SLC38A2 SLC38A4 SLC39A13 SLC44A1 SLC44A2 SLC5A11 SLC5A12 SLC66A2 SLC67A2 SLC75A1 SLC7A8 SLC8B1 SLC9A8 SLITRK1 SMARCA4 SMARCC2 SMC2 SMIM19 SMIM22 SMIM26 SMIM30 SMOC1 SMOX SMPD1 SMPD2 SMYD3 SNAI1 SNAPC1 SNCA SNED1 SNRPC SNRPD2 SNTB1 SNX1 SNX13 SNX16 SNX19 SNX7 SOX1 SOX11 SOX4 SOX6 SOX9 SPACA3 SPAG1 SPAG16 SPATA16 SPATA2 SPATA20 SPATA6L SPATA7 SPC24 SPEN SPI1 SPIRE1 SPPL2A SPRED2 SPRYD4 SQSTM1 SRA1 SREBF1 SRP19 SSBP4 SSPN STAG3 STK32C STK39 STON2 STRADA STYX STYXL1 SUCLG2 SUGP2 SULT1C2 SUN1 SUN2 SUSD3 SVEP1 SVOPL SYMPK SYNPO2L SYPL1 SYT16 SYT8 SYT9 SYTL2 TACO1 TAF6 TAF7 TAFA1 TAGLN TAS2R60 TASOR TBC1D22A TBL1XR1 TBX3 TCF7 TCFL5 TCTN2 TEAD1 TEAD4 TECPR1 TENM3 TES TFRC THAP5 THOC5 THRA THY1 TIPARP TLCD2 TLE4 TLK2 TLL2 TLN2 TLR4 TMED1 TMED5 TMEM106B TMEM109 TMEM131L TMEM134 TMEM163 TMEM178A TMEM179 TMEM200B TMEM259 TMEM263 TMOD3 TMPO TMPRSS3 TMPRSS5 TMPRSS6 TMTC1 TNC TNFAIP3 TNIP2 TNKS TNNI2 TNRC6A TOM1L2 TOMM40 TOP1MT TOP2B TOP3A TP53I13 TP53I3 TP53INP1 TPCN1 TRA2A TRAPPC6A TREM1 TREML2 TREML4 TRIB1 TRIB2 TRIM2 TRIM24 TRIM35 TRIM36 TRIM4 TRIM48 TRIM49B TRIM51G TRIM66 TRIM9 TRIT1 TRPC4 TRPM4 TRPS1 TSC22D2 TSFM TSPAN14 TSPO2 TSPOAP1 TSPYL1 TTC29 TTC8 TUBB2A TXNL1 TYW1 UBASH3B UBE2F UBE2K UBE2L3 UBOX5 UBQLNL UBTD1 UGDH UGP2 UGT2B15 ULK3 UNC5CL USH2A USP10 USP24 USP3 USP6NL USP8 UTP23 VAC14 VAPB VASP VAV1 VCAM1 VCL VEGFA VIPR1 VPREB1 VPS28 VPS33A VPS37B VPS45 VPS54 VSTM2A VWC2 WASHC5 WDR5 WDR55 WDR81 WDR90 WHRN WNT3 WNT5B WRN WWOX WWTR1 XKR4 XKR6 XPNPEP3 XRCC1 XRN1 YDJC YIPF5 ZAN ZDHHC12 ZEB2 ZFAND1 ZFAND2A ZFC3H1 ZFP64 ZFYVE19 ZMIZ1 ZNF112 ZNF155 ZNF18 ZNF180 ZNF224 ZNF23 ZNF232 ZNF234 ZNF24 ZNF276 ZNF282 ZNF284 ZNF433 ZNF441 ZNF45 ZNF467 ZNF507 ZNF519 ZNF521 ZNF575 ZNF596 ZNF660 ZNF696 ZNF800 ZNHIT6 ZYX

Column: media-2.xlsx-ST9-gene
Genes (231): ABCB9 ACMSD ACOX2 ADAM15 ADAMTS9 AKT3 AMIGO1 ANKRD9 APCDD1 ARHGAP27 ARL6IP6 ARRDC4 ASAH2B ASXL3 ATP8B1 ATXN2L B3GNT5 BAG3 BICDL1 BLK BRD8 BST1 C8orf58 CACNA1S CADPS2 CCDC158 CCDC90B CCDC92 CCNT2 CCR1 CCR4 CDH13 CEP112 CFAP119 CMIP CNTN5 COL21A1 CPT1A CRHR1 CSDC2 CSGALNACT1 CTSB CYP26A1 CYP26C1 DARS1 DCAF16 DDRGK1 DEPDC1B DGKQ DMPK DNAH11 DNASE1L3 DOCK6 DOK7 DR1 DRAM2 DSCAM DYRK1A ECE2 EFNA1 EFNA5 ELL ELOVL7 ERI1 EXOC6 FAM151B FAM47E FAR2 FBRSL1 FCGR2A FCGR2B FGFRL1 FHIP1B FNDC4 FRA10AC1 FYN FZD2 GAK GCH1 GNG5 GNPTAB GOSR2 GRK4 GRM1 GTF2A1L H2BC1 H2BC5 HAVCR2 HCAR1 HCAR3 HMBOX1 HOGA1 HP HRH4 ID2 IDUA IGSF9B IL6R ITGA3 ITGA4 ITGAL KANSL1 KAT8 KCTD2 KLHDC4 KPNA1 KRTCAP3 LACTB LGALS3 LONRF1 LRRC10B LRRC37A2 LRRK2 LTF LZTS3 MAEL MAGI3 MANEA MAP3K14 MAPT MCCC1 MCM6 MCMBP MECR MED21 MIPOL1 MLX MMRN1 MSRA MTARC1 MUC19 MYO15A NAALADL1 NCOR1 NEK1 NEO1 NMD3 NRBF2 NRP1 NRSN1 NSF NT5C2 NUP42 P2RY14 PCGF3 PGF PICALM PIGL PKNOX1 PKP2 PLA2G4F PLB1 PLCD3 PLEKHM1 PLXNB2 PM20D1 POLE PPP1R12B PPP1R21 PRAG1 PRL PROX2 PRSS3 PRSS53 PTCH1 PXK PYROXD1 RAB21 RAB3GAP1 RAB8B RBMS1 RGS10 RIT2 RNF212 RSRC2 SACK1B SCAF11 SCARB2 SEMA3C SHMT1 SLC2A13 SLC37A3 SLC41A1 SLC44A2 SNCA SND1 SORT1 SPC24 SPNS1 SPPL2A ST3GAL3 STBD1 STK39 STX1B SULF2 SYNE1 SYT4 TAL1 TENT4B TET2 TFCP2L1 TGDS TKFC TKT TMED5 TMEM163 TMEM175 TNFSF12 TNFSF13 TOX3 TPM1 TRIM38 TSPAN16 TTC19 TTC3 UBAP1 UBAP2 UBE2Q1 UBE2R2 UBE4B UBXN2A UGT2B15 UNC5D VKORC1 VPS37B ZFYVE16 ZNF280D ZNF438 ZNF589 ZNF608 ZNF689
